Paper: PMC7667739
Gene lists read by software from the paper's tables and supplementary files (Rummagene). Names were converted to human gene symbols, whatever the organism studied; row order is not kept.

Column: 13059_2020_2189_MOESM2_ESM.xlsx-Table_S1-GeneName
Caption: at promoters and expression heterogeneity at the 8-cell stage (Fig. 5f and Additional file **2**)  Additional file 2: Table S1. A total of 64 genes showed both high DNA methylation heterogeneity at promoters and expression heterogeneity in human 8-cell stage embryos
Genes (62): A2ML1 ADGRD1 ALPP AMZ1 BCL2L15 BCL6B CACHD1 CCDC30 CDH5 CDK10 CHN2 CHRNA10 CLTRN CREB3L3 CSAD CSTPP1 CUBN CYP2E1 DENND3 DLGAP3 DYRK1B EBI3 FAM131A FRMD4A GCM1 GDF3 GNG2 GPBAR1 HDC HIPK4 HOXB3 IGF1 JAML KIAA1671 LMO2 MOBP MTUS2 NPEPL1 NR3C1 PKD1L1 PNMA5 POU6F1 PPP1R16A PRAP1 PRKAG2 PTPRD PVRIG RNF113B RTP3 SH3D19 SIPA1L2 SLC38A12 SLC3A1 SPIB SPMIP2 SPMIP6 SRRM5 THTPA TM4SF1 TRIM34 UNC93A ZNF763
